Gene lists read by software from the paper's tables and supplementary files (Rummagene). Names were converted to human gene symbols, whatever the organism studied; row order is not kept.

Genes (5): ESR1, RORC, ACTB, NR1H3, NEDD4
Column: 41388_2022_2515_MOESM1_ESM.pdf-0-RORA
Caption: and that overexpression of RORα/γ inhibited cell proliferation (Fig. 3B, C and Supplementary Fig. **1A–C**)  Supplementary material

Paper: PMC9718673
